Paper: PMC11807221
Gene lists read by software from the paper's tables and supplementary files (Rummagene). Names were converted to human gene symbols, whatever the organism studied; row order is not kept.

Column: 41523_2025_718_MOESM1_ESM.pdf-1-Genes_Log2FC
Genes (9): SACK1D, FGF10, CDKN3, CCNA2, SMAD5, DEPDC1, MAP2K4, CCL21, PSAT1

Column: 41523_2025_718_MOESM1_ESM.pdf-3-Genes
Genes (10): FREM2, AGTR1, CDH2, CLDN1, LPL, PTGS2, MED1, IBSP, STC1, CD19
